Paper: PMC7665080
Gene lists read by software from the paper's tables and supplementary files (Rummagene). Names were converted to human gene symbols, whatever the organism studied; row order is not kept.

Column: v1.xml-Table_1-Chemokine
Genes (10): PF4, CXCL8, CCL3, CCL4, CCL24, CXCL10, CCL5, CCL2, CX3CL1, CXCL12
